Source: Rummagene, which extracts columns of genes from supplementary tables. Genes are given as human symbols even where the study used another organism, and not in the table's order.

Genes (7): NQO1 HLA-DQB1 PLAT ACTB CD59 RPGR CYP1B1
Column: mmc12.xlsx-Endo1-Unnamed_8

Genes (18): PLTP SNCA CCND1 IRAK3 CD59 CYP1B1 CD151 CDH23 BMP4 RPGR NRG1 PLAT CRYAB KRT10 A2M ICAM1 GNAS CP
Column: mmc12.xlsx-Endo2-Genes

Genes (12): TNXB FBN1 AKR1C2 CP C3 APP FHL1 NQO1 MSX1 CYP1B1 LAMA2 ZBTB16
Column: mmc12.xlsx-Fibroblast-Genes

Genes (11): PLTP ALOX5 CD44 CSTB HLA-C ACSL4 FTL CD82 KIT LITAF HLA-DQA1
Column: mmc12.xlsx-Lymphocyte-Genes

Genes (11): COL6A2 FTL ACTB TPI1 NDUFV2 MIF APOE ZBTB16 COL4A1 HLA-C MYC
Column: mmc12.xlsx-Microvasculature-Genes

Genes (8): MIF TPM3 PMP22 LMNA ME2 ITM2B NR4A2 APOE
Column: mmc12.xlsx-Macrophage-Genes

Genes (9): ACTC1 CCND1 DCN RGS5 APOE MIF ZBTB16 CP COL6A3
Column: mmc12.xlsx-Smooth_Muscle-Genes

Paper: PMC12802643 (part 3 of 3)
